Paper: PMC6278121
Gene lists read by software from the paper's tables and supplementary files (Rummagene). Names were converted to human gene symbols, whatever the organism studied; row order is not kept.

Column: 12864_2018_Article_5147.nxml--Isolate; 12864_2018_5147_MOESM1_ESM.xlsx-MLST_allele_numbers-Additional_file_1_The_allele_designations_and_assembly_statistics_for_C_diphtheriae_genomes; 12864_2018_5147_MOESM1_ESM.xlsx-Assembly_statistics-Isolate_Number
Caption: Forty eight isolates were recovered from symptomatic patients between 2004 and 20**1**  C. diphtheriae strains analysed in this studyCD2CD3CD4CD1CD5CD6CD7CD8CD9CD12CD10CD11CD15CD24CD13CD14CD20CD17CD16CD18CD19CD23CD26CD27CD21CD22CD25CD28CD32CD29aCD33aCD34CD31CD30CD35CD37CD38aCD36CD39CD40CD41CD42CD44CD52CD45CD46CD47CD43ATCC13812ATCC27010
Genes (38): ANPEP CD14 CD19 CD2 CD22 CD24 CD27 CD28 CD33 CD34 CD36 CD37 CD38 CD4 CD40 CD44 CD46 CD47 CD5 CD52 CD6 CD7 CD8A CD9 CR1 CR2 DPP4 ENTPD1 FCER2 FUT4 ITGA2B ITGB1 ITGB2 MME PECAM1 PTPRC SPN TNFRSF8
